Paper: PMC10878877
Gene lists read by software from the paper's tables and supplementary files (Rummagene). Names were converted to human gene symbols, whatever the organism studied; row order is not kept.

Column: mmc1.docx-2-Symbol
Genes (70): ITGBL1, PTN, SRRM2, FREM1, CMPK2, TNPO1, ITIH5, HOPX, ZNF462, SCN2B, LUM, PENK, COL16A1, S1PR3, SLCO5A1, DDIT4, H4C16, APP, PI16, HTRA1, CAMK2B, TUBB2A, S100A9, FCN3, CD14, KCNS1, FRZB, IL33R, FOXO3, PRRT2, LYVE1, SEMA4B, ISLR, FPR1, MYH6, CRYM, OMD, SLC16A9, RXYLT1, ADAMTS9, MFAP4, IGFBP3, CD163, ATP1B2, CHAC2, PLA2G2A, DLST, ASPN, ZNF292, SMOC2, RNASE2, PIK3R1, PHLDA1, IFI44L, SERPINA3, USP31, C11orf21, FNDC1, NRK, LRRC17, DPT, ST6GALNAC3, C16orf89, OGN, LTBP2, CPEB4, SFRP4, ECM2, AGO2, TSPAN13

Column: mmc1.docx-5-target_symbol
Genes (8): FPR1, ASPN, DPT, MFAP4, CD14, OMD, ECM2, LUM
